Paper: PMC10999593 (part 2 of 4)
Source: Rummagene, which extracts columns of genes from supplementary tables. Genes are given as human symbols even where the study used another organism, and not in the table's order.

Column: Table_2.xlsx-Supplemental_Table_S2-Unnamed_1
Genes (196): LOC102723996, CRNKL1, NUB1, AGPAT2, SARAF, IFIT1, SFN, WIPF2, CHKB, PSMB9, PRKAB1, TACO1, SPINT2, PRICKLE1, MAP3K11, RNF114, COA1, PPP3CB, LAMTOR5, PDZK1IP1, FIG4, IFIT2, STAT2, PARP14, IFI35, RAB4A, NDUFAB1, HNRNPA0, TTL, KCTD9, CRB3, GID4, IFIH1, USP4, DDX39A, NSRP1, DYNLL1, MRPL46, SMAD2, ELOC, PSMB1, UBE2L6, KLHL11, SNCG, MAEA, CELSR1, LIN7B, ARFGAP1, HELZ2, MCM2, HERC6, SLC38A1, BSG, DGAT1, GNG5, CYP1B1, SIRT1, ENPP4, ECE1, TNFRSF10B, PRDX4, PPT1, HEATR9, KIAA0930, STIM2, LFNG, ATP4A, PAFAH1B2, GBP4, TIMP2, IFIT3, ZFP36L2, MRPS14, FAT1, ERH, DNAJB4, CHCHD6, OVCA2, CLIP4, MKI67, HNRNPA1, RAB8B, TRIM22, ASCC1, KIAA1191, DEGS1, RHOB, IRF9, FSTL1, ACTR1B, SAMHD1, PIGN, MAP7D3, SPCS1, RPS27, WDR20, IFI16, PGAM1, ARRB2, DDT, USB1, PPIE, MAP7D1, KDM5B, GPC1, GLMP, TFB1M, WDR13, CCNT1, CXorf38, UBP1, TFB2M, RAD23B, ZBTB7A, PYROXD1, RAB8A, NOP10, LYSMD3, SPIN1, ERGIC2, FBXO33, AAMP, BNIP3, PSAP, PLXDC2, KCTD4, INPP5F, C2orf69, NUBP1, TNFSF10, MYO10, RPS21, THBS1, RAB23, SDCBP, EIF4ENIF1, SLC35F5, FKBP1A, TRAF3IP2, VWA5B1, AIFM2, MRC2, RACGAP1, SPATS2L, B2M, NHSL3, NDUFB8, CDKN1A, RBM4B, ANXA8, RCC1L, COMMD2, TRIM5, ZFP36L1, FASTKD4, VIT, SLFN5, SMAD3, NPTN, CCNY, ERCC4, IFFO1, CD70, AGTRAP, AGR2, ISCU, SFXN3, FAM110B, JAG1, PACSIN3, PSMG1, SP100, NME1, C5orf15, TPD52L2, ARPC1B, ANKRD50, UTP23, TOR1B, RSAD2, VRK1, SETD2, CLDN4, POLR3GL, ST7, DDX60L, MLKL, TDRD7, MICA, RBM4, NT5C3A, GTSF1, PAAF1, RELN, OASL, ISG20

Column: Table_2.xlsx-Supplemental_Table_S2-Unnamed_2
Genes (197): ERGIC2, SFN, TRIM5, TOR1B, BNIP3, PYROXD1, MAP3K11, SFXN3, GID4, DNAJB4, SAMHD1, GLMP, FASTKD4, WDR20, RAD23B, PAAF1, POLR3GL, SPCS1, RCC1L, ERCC4, FAM110B, WIPF2, KCTD9, TACO1, RBM4, AGR2, COMMD2, FSTL1, WDR13, RPS21, MAEA, ENPP4, CELSR1, MRPL46, KIAA1191, PARP14, TNFSF10, KIAA0930, LFNG, CCNT1, CYP1B1, IFIT3, STAT2, NUBP1, BSG, COA1, RACGAP1, STIM2, SIRT1, MLKL, NHSL3, PACSIN3, ARRB2, HELZ2, FIG4, RNF114, SMAD3, ISG20, CD70, RELN, PRDX4, PDZK1IP1, GTSF1, IFIT2, SLC35F5, ERH, TPD52L2, MT-ATP8, IFI16, NUB1, RPS27, RAB23, OVCA2, ATP4A, TFB1M, NDUFAB1, RAB4A, AAMP, CLIP4, DYNLL1, GPC1, CHCHD6, SPATS2L, HNRNPA0, TDRD7, TRAF3IP2, DDT, SARAF, IRF9, ISCU, INPP5F, CRNKL1, UTP23, ZBTB7A, ICOSLG, DDX60L, LAMTOR5, FAT1, FKBP1A, CLDN4, NDUFB8, MKI67, PSMB1, NPTN, ASCC1, KDM5B, ANKRD50, MT-CO1, PPIE, UBE2L6, PPP3CB, DGAT1, PLXDC2, C5orf15, GBP4, USB1, PSAP, LIN7B, ECE1, RAB8B, RSAD2, SLFN5, HEATR9, MYO10, RAB8A, PSMB9, SLC38A1, GNG5, PAFAH1B2, MICA, ZFP36L2, AGTRAP, PRICKLE1, PRKAB1, KCTD4, PPT1, TRIM22, CDKN1A, VRK1, NT5C3A, MRC2, ARFGAP1, C2orf69, B2M, USP4, AGPAT2, JAG1, PGAM1, MRPS14, SP100, CXorf38, THBS1, IFI35, ACTR1B, PIGN, CCNY, AIFM2, IFIT1, CHKB, TTL, UBP1, SMAD2, NME1, SPIN1, RHOB, TFB2M, VWA5B1, VIT, SNCG, RBM4B, NOP10, NSRP1, CRB3, SPINT2, ST7, TNFRSF10B, HNRNPA1, ANXA8, EIF4ENIF1, MCM2, SDCBP, OASL, MAP7D3, SETD2, KLHL11, DEGS1, LYSMD3, IFIH1, MAP7D1, HERC6, ARPC1B, DDX39A, PSMG1, TIMP2, IFFO1, FBXO33, ZFP36L1

Column: Table_5.xlsx-Supplemental_Table_S5-Unnamed_10
Genes (2355): THAP3, SEMA3C, IARS2, SH3KBP1, CXCL9, ATP6V1D, P4HA1, A2ML1, EIF3A, RBFOX2, ZDHHC14, GJB2, FNDC7, CALM2, SCAND3, PALM, PPP1R12A, UROS, ZNF749, ELOVL5, MTHFR, IFNB1, CYP2R1, SIAH1, GTPBP2, APOL1, UEVLD, LMO2, EIF4G2, OR1I1, POPDC1, PARN, SSU72, RBM4B, IVL, DRAM2, NDUFA9, BCL3, GALNT11, CDR2L, WDR47, SHOC2, SLC9A7, INIP, EIF5A, CTSC, ERAL1, HSPA4L, SLC44A3, INPP5D, ZNF264, GON4L, PSMF1, YPEL5, HAUS7, RAB43, PSME3, GRAMD1B, CTSV, TMTC3, CROT, FBXO28, PIM1, CUL3, SLC25A36, TTK, UBE2L6, CCDC47, DCXR, CYP1B1, SPTLC2, IL1B, CSE1L, FIG4, ZWILCH, TMEM154, ATP11B, COL6A1, CDC42, FCGR2B, PKMYT1, CNTN1, EVI5L, ESYT2, H2AC12, DNASE1L1, TRIM13, RNF19A, TMEM117, COPS7B, PUM1, CALD1, CCL20, TBL1XR1, SSR2, GBE1, GALNT1, RNF144A, SYNJ2, SPIN1, PIK3IP1, IDH1, SCP2, MIOS, F2R, RAP2A, RNF6, KBTBD8, EFNA4, HTRA1, VPS35, DNAJC7, LDHA, FBXL5, FADS2, TTLL11, UCK2, MSH4, GID4, TIGAR, CNTRL, TDRD3, SBSN, ZBTB1, SIDT1, SIK2, HAX1, SNX13, SLC25A51, SPECC1, ACAT2, CEP68, SNRPB, NDUFS7, SRP19, IGF2, GIMAP2, POLR2F, ATP10D, MTMR9, OTULIN, VCAN, ALS2, ZDHHC8, PAIP1, TOP2A, NADSYN1, SLC37A1, PCSK9, PAFAH1B1, GSK3B, WAC, APLN, PJA2, PABPC4, TSC22D1, RBM26, H2BC11, ARHGAP35, SLC30A9, BCL10, ELP2, CTC1, IDO1, SLC25A3, PML, REEP5, IFITM3, FAM8A1, TBC1D14, ZNF638, IL11, ZNF621, TARDBP, CHMP3, TMED10, CERCAM, H2BC21, CCNG1, TPBG, TMPRSS11E, ACAD11, ZNF605, VMA21, SOX6, ZNF880, CHST3, ADGRA3, TIMM8B, H2AC11, STT3B, GNB4, BBS4, TOMM70, RMP64, TTLL10, GSN, LYPLA2, ZFTRAF1, STK4, GSTP1, SAMD4A, RABGAP1, SENP8, OGFOD3, EPN3, MDM4, SLC15A3, H4C14, ZMAT3, H2BC9, ZNF581, DCTPP1, CDC37, CBR3, LMNA, LARS1, MCCC1, ATL3, MAP3K20, EHHADH, NSUN2, HERC6, ING2, RDX, SLC2A1, CLIP2, TK2, ST14, ATP11C, CASP10, DNAH10, PDCL, KIF13A, SLC25A37, OXR1, H3C15, NACC2, BST2, SLC19A1, ITGB1, PMEPA1, RPL29, H2AC8, MSMO1, NDRG1, KIF1B, CDC7, DNAJB2, SLK, KIF3A, IWS1, TINAGL1, ADGRL2, PCYT1A, TRANK1, MSI2, RAB44, FKBP4, CMAS, AOX1, TAF1B, ADAM10, ZNF146, MYO6, GRAMD4, CDS2, SLC35F5, ETS2, ZFYVE26, GRINA, CDCP1, CRCP, SNN, SAP18, RBCK1, TNFRSF10A, UBR1, FHIP2A, SAMHD1, RARS1, TBX18, F2RL1, ZNF518B, BNIP3, TDRD7, TNC, SIRT7, SP140L, CAPN14, SEPTIN10, HECTD1, CRIM1, DGCR8, CPSF6, ARHGAP21, CHID1, TSN, ATL2, CAMTA2, COIL, RPAP2, EIF4H, HDLBP, STMN1, RAB7A, COL7A1, NFKBIZ, BTN3A1, LMAN1, RNF114, IFI30, CACUL1, ZBED4, LACC1, WSB1, SOCS6, AURKAIP1, PTPRK, SSR1, TIMP1, TCAF1, GPCPD1, NCCRP1, GGNBP2, GPN2, POMT1, MSRB3, SNTB2, COMP, TMC5, PIGK, ZFTA, JADE2, ZNF823, ARL6IP1, MRPL52, ZNF750, SPICE1, CSRNP1, BNIP3L, STXBP5, TMEM65, IFIT2, ZNF627, PPP1R10, MIMS1, SPIRE1, ATP6AP2, STOX2, THSD1, WIPI1, SMC6, KANK1, GGCT, ATP10A, GABARAPL1, ZNF229, AP5B1, SMAP1, IFI27, SEPTIN6, PROM2, RAB10, THADA, SMIM13, ORAI2, INTS6, SNRNP70, PTHLH, ZNF675, ERCC6L2, MRPL22, ARHGEF37, PCYOX1, OPA1, SH3GLB2, DIXDC1, DRAM1, KDM5C, HBEGF, RIC1, AP1G1, NCK1, ABCD3, ELF2, SP100, PADI3, TCEAL3, ZCCHC2, NMI, CX3CL1, NFATC4, SNAI2, HOMER2, VPS13D, ABCA5, GLRX2, DCUN1D4, PAIP2B, TMED7, SLC27A1, MYBBP1A, PMAIP1, DDX3Y, RBL2, MNAT1, CASP7, CRK, CANX, HES2, SERINC1, DUSP3, KTN1, DSC3, NRBF2, ZNF862, CPT2, FAM171A2, STK38L, CHD2, LOX, DYRK1B, MARCHF6, AGPS, ZNF562, DCP2, MDM2, CIT, SACK1A, PKD1L1, SMAD2, ZNF561, INPP5B, ZYG11B, ARFGAP3, RNF128, DDN, ISG15, FBXO6, LYN, RPL10, BBS7, MELTF, NRDC, CHD3, EHD3, H2AC7, SMG1, TMEM106A, ETS1, SLC35E1, QSOX1, SLC2A3, CXCL11, PUS10, ZNF639, NUBPL, CXCL3, SECTM1, KLHDC8B, COL16A1, PITPNM3, CCAR1, EPSTI1, SMAD5, CBX1, TNF, TAGLN2, CLIP4, ZMYM6, RUBCN, ELMOD2, ZBTB8A, SLC25A16, CYTH3, RBM27, ZNF589, RNF217, CALU, SLC25A24, DENND4C, CPNE3, RTN4RL1, TBL3, TES, EIF4A1, ZNF740, ACSL1, PYGL, IFI16, LSM14B, EXOC5, RPL18A, KIFAP3, LDB1, SRSF10, YTHDC1, TBC1D12, KCTD7, ACOX1, ABCA12, TYMP, PAM, ANKFY1, RIOK2, AKR1C2, RLF, OAS3, NAPA, LYRM2, APOBEC3B, RHNO1, TNPO2, PDPK1, ECI1, CASP4, RPL24, ANK3, GCC1, HEXB, MYOF, MOSPD2, DDX6, RPS6KB1, UBXN2A, IRX2, RELB, GOSR2, ERCC6, C14orf132, KDM1B, ACAP2, GBP1, ANO6, PTGR3, HMGA1, ARRDC3, PPP1R3B, KLHL36, KIAA1143, ZFP36L1, INTS2, MSANTD4, ZNF658, MAGI3, CD151, RNF139, ZNF606, MIMS2, EXTL2, ANKZF1, SASH1, UBXN7, CLPB, CTDSPL, S1PR3, PKM, NARF, MBD4, CAPN7, H3C1, UBE2Q2, ATP5MG, LRPPRC, AFTPH, UBTD2, UBL3, ZFR, LIPA, SUCLG2, IRF3, IDE, NEB, FAM161B, BOLA2B, BMPR2, H2BC13, RCAN3, HDAC1, APOOL, ZNF699, UBA6, ITGA2, NIPSNAP2, TTC28, TRIM38, IDH3A, TMEM39A, IFITM1, FADS3, IER2, CCNG2, SNX19, ITPR2, THBS1, RAB21, GRK6, ZNF736, DGKA, KLHL20, IFT70A, EIF2AK2, NMRK1, TRIM2, SNCA, MXD4, BTBD10, ABLIM3, OGA, EFCAB12, UGP2, FAABTP, METTL8, RAB5C, FIZ1, MRE11, MLLT3, PFKFB2, CFAP20DC, BORCS6, TCTN3, GCOM1, SEPTIN2, SAT1, SH3BGRL2, KAT2A, CXCL8, DNAJC10, CPEB4, NEK9, GLO1, MT1X, KITLG, NFKBIA, LRP2, ANKRD13A, STRN, G3BP2, MAN1A2, ARL14, ADAR, RALA, BPNT1, CA2, NR3C1, MPDU1, FOSL1, CCDC134, ZNF486, GPM6A, TENM2, FKTN, MAPK8IP3, SEMA3A, SENP5, GALC, SERBP1, CD46, GAN, RPP14, DBT, WDR44, FOXN2, PRKCA, IRF1, FGD3, MTAP, TFPI, TFRC, AKAP9, SPATS1, NCBP2, PLCXD2, LAMP3, H2BC18, GMPR, PHF11, ABCA1, CSNK2A1, CYB5D2, SCPEP1, RPL15, RCN1, DHX40, MMUT, RHOQ, MED17, TIGD2, MRPL17, HMGB3, TMOD2, GNAI3, ZNF449, SACK1B, UBE2W, TANK, OASL, BLTP3A, IFT54, CMIP, FBXO11, KLHL24, TMEM47, RPL8, ATG14, PARP8, RMI2, DACT3, PDCD1LG2, RAB6A, PARD6G, TMEM63A, ZFP90, MBNL1, VPS8, YAP1, TMX2, SPG11, NTMT1, TAF13, ATMIN, TPMT, H3C14, HERPUD1, SLITRK6, RASA1, B4GAT1, GLS, PTBP3, VTA1, ZNF287, NRP1, HGSNAT, ZBED5, PLA2R1, MYBL2, PHEX, SLC17A5, ZNF700, ICAM1, H1-3, CELSR3, RABEP1, SEMA7A, INSIG2, SERINC3, SURF6, TNFAIP3, FEM1B, PSMB8, RAB5A, LPIN1, MCC, DENND10, KDM2A, NKX3-1, SYF2, TRAPPC2L, TMOD3, MCM5, SETD3, MYD88, WDR11, RPL9, ZNF24, HYAL1, SESN3, LGALS9, RAB11FIP1, TFDP2, DCAF6, HMGCR, BAG3, ZDHHC17, LTA4H, ELP1, MVD, PDCD4, MYH9, THUMPD1, PIK3R3, MTFR1, PTGES3, MAGT1, ASCC3, KANK4, STON2, APAF1, DST, RAB23, SGTB, MNMIP1, OGFR, FKBP9, PDZD2, STAG1, DHX34, ANTXR2, ZNF451, CDC37L1, GSDMD, LSS, SSX2IP, TOMM20, CXCL5, ZFP1, NPAP1, KAT2B, MRC1, ZNF468, SIAE, ZC3H14, ACO1, KRT14, C5orf63, IMP4, AP5M1, CDK8, USP8, GNPDA2, EGLN3, DIP2B, MAP3K2, PTPA, CERT1, CDR2, SLC38A1, ASPH, AKT2, TMEM87B, RCOR1, IFI44L, RSAD2, SCEL, TTC21B, NUDT4, TCEA1, MTSS1, PGGT1B, MYO5A, ZCCHC7, FPGT, NAB1, DSP, MZT2B, CCND3, RPL27, AK4, TRIM37, PERP, FGFR1OP2, CDH13, MTERF1, RBMS2, SF3B1, RND3, MOB4, SFT2D3, EML6, PTCH2, ADAM8, STAT2, FBXO33, RDH14, ASB1, SERPINH1, RBBP9, DYNC1LI2, RBBP8, TMEM92, FKBP10, BBS12, ZFYVE1, PSMB10, MALT1, ZNF766, SAMD8, HACD2, MEX3B, TRIM47, FZD7, ATG12, CGAS, BLOC1S6, BNIP2, MYOM3, KRAS, BMP2, MSANTD3, EPRS1, MKRN1, DNAH12, SERINC5, RTF1, ZC3H15, HEATR5A, INSIG1, SEC31A, TRIM21, KLHL7, RGS2, THSD4, RANBP9, ANKRD37, DTX3L, ZNF254, TNFSF10, TNRC6A, ID1, TUSC3, LAMA3, CRBN, LPAR3, NUCKS1, RAB4A, CELF1, AKIRIN1, SERPINB5, CSF1, FADS1, SUCO, SSC4D, NUP98, SREK1, BTBD7, CNOT1, CAST, IKZF2, DAP3, IFI6, CSNK1E, IRF7, NBAS, SLC25A43, ZNF292, STX11, ROCK1, PHF20, GNPTAB, SORT1, NECTIN4, FAP, SCRN1, IL1A, NCKAP1, CYB561D2, HMGCS1, CDH16, DMRTA1, PANK3, NRBP2, ZBTB38, TTBK2, ZNFX1, RBM39, CITED4, HDX, CHIC2, RYK, DPYSL2, TCN1, ARL1, TNIP1, CMPK1, RIGI, NINL, PARL, ZNF888, ISG20, H2AC16, SNX30, TRMT1L, AVL9, STX7, TBC1D8, HS6ST2, SEC22C, NATD1, LRRFIP2, SEPTIN11, OSBPL9, RPL21, KDM6A, HBP1, DDX60, CLIC3, JMY, HMGB1, MEIS2, ARID5B, TGFBR1, NLRC5, FBXW10B, ITCH, HLA-C, ZNF225, SOCS1, GALNT5, RSRP1, NBPF14, NAA30, ZFX, CMTR2, LRIG3, MYO1D, ARAF, EHD4, FCRLA, PDK1, ARL5A, HPF1, SPRR2D, PAQR7, ZBED8L, MAF, BRD8, DYM, MKRN2, AFF4, ADPRS, SLAIN2, CLDN7, IMPACT, SLMAP, FNTA, TTLL3, DPP8, ZNF84, RIOK1, P2RY1, GRSF1, TREM2, CHAF1B, ZFAND5, TGFB2, RPS7, SEC23A, TMCC2, HPS1, H3C7, SPAG9, PLAUR, LTN1, SOCS3, ZC3H8, BMAL1, ZNF445, ZNF280D, MYO1B, USP18, PRRG4, ELL2, GJA1, STX6, RIT1, WBP1, H2BC8, PCNX4, IL6R, TAF1D, CLASP2, KLHL12, RPL27A, USP46, EXOSC4, SERPINB2, ZNF19, NUMA1, G2E3, SEC14L1, COG6, RPL36, TNKS, MYCL, ERCC5, PARP15, HSP90B1, PLEKHA1, FAM114A1, R3HCC1L, HSDL1, CPE, YTHDF3, KCTD20, PCM1, CXCL10, NREP, MPHOSPH9, WDR54, CRNKL1, RAD23A, SRA1, ZNF701, RNF168, TNFSF13B, ATG5, EDC3, ERCC4, OXCT1, PGM2, PSD3, ZC3H12C, TAX1BP1, H2AC21, USP16, DAGLA, MX1, PICALM, ETV7, LOC102724334, EPB41L4B, MIB1, CAPN1, IFNL3, PLAAT4, CA12, MTM1, ARHGEF28, CYB5R2, HOOK1, YRDC, LEO1, PRICKLE2, NME2, SRD5A3, CELF2, LTBP1, SOX4, IFNL1, SAMTOR, TRAPPC11, LEMD3, EML4, AMBRA1, DAB2IP, SLC39A6, CREBZF, NDUFB1, ACSL4, ULK2, PCSK5, HEPHL1, BAZ1B, CHEK1, CSF2, RNF122, RIMS3, ERO1A, MRPL9, RUFY2, TTC3, RNF13, ANKRD12, RNF187, SAMD9, ARPIN, MXI1, NCOA3, IRAK2, SBNO1, CEBPZOS, CCDC86, MAN2A1, ERRFI1, H3C8, SF1, COASY, SWAP70, MAP7D1, IFIH1, CIRBP, USP38, MAPK6, GNA13, SGMS2, SCLT1, SOS2, YY1AP1, VGLL4, QRICH1, PPP4R3B, RLIM, BICDL1, RIMS2, RPSA, HSF2BP, H4C9, AK3, SPOCD1, APLP2, TIPE1, CDT1, SMARCA1, OXSR1, OAS2, KRT17, BCL2A1, NBPF8, TCP11L2, TBC1D1, KLF13, RPL13A, SCAMP1, TCF23, COL6A2, TREX1, SLC8B1, DIPK2A, ALS2CL, H4C11, TMEM109, TMEM245, UBE2H, SRSF11, MOCOS, MTURN, ATXN10, SLC35D1, TCAF2, COPB1, ARGLU1, PSMB3, ZNF790, DENR, ETAA1, BTG2, CEP97, CMTR1, KANSL1L, CSNK1A1, TERF2IP, DARS1, RSRC2, MACIR, TDG, DLG1, HDAC9, SPHK1, ELF1, GARIN1A, KATNAL1, DCP1A, DCTN4, SLC33A1, ZMYM2, KMT5B, ERCC1, LIMK2, CDV3, GRIN3B, SHFL, C8orf48, H2AC20, PARP12, GNAI1, LRBA, ARFGEF1, LDLR, TRIM14, FLRT2, TFPI2, BOLA2, RAD50, PSMA6, RESF1, ZNF281, LTO1, MOSPD1, RPS14, H1-4, BRWD1, SERTAD3, POF1B, LAMC2, PRKAR1A, RABGGTB, GIT2, GOPC, ALCAM, SERPINF2, TPP2, RCOR2, POU2F2, SARAF, OS9, TRAPPC6B, DHX58, CLEC16A, DDX39A, MORF4L1, USO1, ZNF813, NEURL3, TSLIG2, SMURF2, TMEM184C, CNOT7, SESN1, FBXL3, CS, FILIP1L, FYB1, APOL2, BTC, LMLN, RASSF6, CAMSAP2, RPRD1A, UBB, NFIL3, MAGED1, RAB11A, SLC25A28, DDX50, PKIA, RRAS2, ACTR1A, EFHC1, PRPSAP2, FZD6, BRAF, HIPK3, PHC2, TRIM26, TMEM68, PIBF1, DIP2A, WDR4, VMP1, GABPA, TSPAN3, ATAD1, SEMA4B, TUBA1A, PTPN11, MAST1, H4C3, RPL17, ABHD10, SLU7, SLC30A6, PLAG1, JPT1, LRP11, TLR3, ZFP28, MPZL3, FARSA, IRAK1BP1, DUSP10, BATF2, MAP3K1, FHL3, MPZL1, NAP1L1, HAS3, RFC1, CIZ1, SLC30A5, FDPS, APMAP, RABL3, TTLL5, NAF1, MARS1, SYNC, ELOVL1, GSPT1, G3BP1, ZNF532, SP110, ZNF407, PPM1A, BECN1, DNAJC21, DVL2, NUP58, PPIA, CSDE1, RBMS3, GPRC5A, LAMTOR3, PTPN13, APOBEC3F, SMIM14, GBP5, TUBA4A, SLX4IP, DIS3, ORAI3, RSRC1, WEE1, PWWP2A, SCD5, RRAD, GBP4, FAM168B, MAP2, PLK2, SCYL2, AGPAT5, TMEM168, RUVBL2, PTPRA, SLC39A10, FMNL2, IFIT1, PLEKHA6, SOBP, LARGE2, C1R, ARHGEF12, CEACAM6, DUSP4, EIF4B, LONP2, IRF9, RIOK3, XPC, ZNF440, HGH1, XAF1, AP3D1, B2M, SSR3, ATG9A, STK3, LMBRD1, PLXNB2, H2AC14, H2BC26, EXOC7, FAM199X, OTUD1, FBXO39, SEMA6D, GLA, ITGA6, ITGAX, USP7, PCK2, IFIT5, UPP1, ANKEF1, IL15, ALDH6A1, XPOT, DNAJA1, ACSL3, ZNF26, CMTM4, ENAH, IFT38, EIF6, CFH, CCNT1, ST3GAL5, APPL2, CAND1, GALNT7, ENTPD4, YPEL2, IPMK, RGS3, PPFIA4, PTEN, NAA25, SPTLC1, KCTD14, LAMP2, EEF1A1, HIF1A, ZNF148, TMEM135, ATP5F1D, KLHL9, TP53AIP1, CXXC5, H3C4, CERK, ETFA, CASP3, CYP51A1, ZNF37A, CLCA2, SCD, COL4A5, HS3ST1, FER1L6, BACH1, PTK2B, CTSB, SQOR, PRKX, RPL32, CTNNB1, USP47, NXF1, PDK3, SPTBN5, LRIF1, PLEKHH1, MYNN, RCN2, IMPA2, RREB1, DYRK1A, ARHGAP22, MOV10, TSC1, CD68, LAMB1, MAP3K7CL, MCM7, KRT5, SLC4A3, TPM1, TBC1D23, SBF2, MFN1, HCAR3, JTB, H2BC6, EIF4A2, AGGF1, PPP3CA, CXCL16, ZBTB41, APP, PPL, RAB40B, ACTG1, SLC66A3, SKAP2, AJUBA, CBL, PIKFYVE, AGR2, SPATS2, NDEL1, H2BC3, SLC22A15, OGT, TRAFD1, TRIM23, TRPS1, NEBL, ORMDL3, CTTNBP2NL, INKA2, CDKN2B, CLIP1, NT5DC1, YIPF5, KIAA0040, APH1A, PHF3, ARHGAP23, SAXO6, ZZZ3, ATRN, H2BC14, ARL8B, AP3S1, ZNF322, KIF2A, UNC119B, NXPE3, TVP23C, HUS1, HLA-F, ZBTB43, SAMD9L, CDK14, LURAP1L, MPLKIP, GABRE, TMEM167A, ACACA, SPRTN, AGO1, SRM, ARFIP1, UBE2G1, RALGPS2, DBNL, PXDN, DHX30, LNPEP, TULP3, ITGAV, HNRNPUL1, PAX9, MAN2B2, SCO2, DNAJB5, ITGB6, IFIT1B, DYNLT1, NT5C3A, TRIM24, ACTN1, EPHB3, DOP1A, REV1, KDM3A, RANBP6, MEGF9, DDX56, PGM3, UNC93B1, STAT1, CLDN12, TRIM56, TSKU, KCNK6, KLHDC7B, COL5A2, PELI1, GNAL, PHF14, TOR1AIP2, ZNF436, PIGN, ENOPH1, H2AC15, HSPA4, DCTN5, BLTP1, MT2A, SCARB1, PLEKHF2, POGLUT3, UFL1, FUS, DSC2, KRT19, PARP14, BORCS8, PSEN1, TNPO1, SEPTIN5, SPRY2, SLC2A13, RASGRP3, SLC9D1, ZMYND8, ASH1L, RBM43, TSPO, VPS41, MMP13, KCTD11, DAAM1, ABHD17C, CPD, CXADR, SOCS7, BAG1, SULF2, ZNF286A, MEX3D, TATDN2, TMEM107, OSBPL8, ZFAND2A, ANXA8, TMBIM6, PPP1R2, ERVK3-1, DCAF16, ANKRA2, UFSP2, GLUL, PARP9, APPBP2, ZNF397, RAB1A, PHLDB1, FIRRM, DSG3, PRSS12, PRXL2A, FRMD6, HECA, SAP130, B3GNT7, B4GALT2, PRPF40A, PSME2, LPIN3, SUN1, KLF3, ARRDC4, ZBTB42, GNG12, FXR1, TMF1, DMD, DOCK1, WDR41, PRMT2, WDFY1, PRKACB, API5, DNAL1, ARLN, H3-3B, PRKCI, ZNF354A, CTNNAL1, RABGAP1L, ASAP3, BNC1, FGD4, PTPN2, RNF19B, IBTK, TMEM62, DHRS3, CSRP2, NUP210L, MX2, PPP2R3A, H1-5, KPNB1, COPB2, LGALS3BP, SERPINE2, UBXN2B, PPP1R14C, NBR1, SS18L1, PDLIM1, RIF1, STOML1, IRAG1, LHFPL6, RPL23, DUSP11, NUAK1, FAM219B, ANKLE1, DMAP1, PRSS23, UBA52, STARD5, ELOVL4, SPINK1, RNGTT, DDX60L, GLCE, IQGAP1, RNF213, CCSAP, FBXO21, LBH, ADAM9, PCGF3, VGLL3, CPSF2, TNS2, CFAP97, AUH, RAB31, KIDINS220, IL15RA, EXOC1, DNM1L, PYGM, RMDN1, PHACTR3, ACBD3, H2BC10, SEPTIN7, TRIO, ZNF667, TP53INP1, VHL, WTAP, TMX3, MDN1, RACK1, PARP10, CMPK2, CRYZ, EPC2, SIK1, AMMECR1, EPN2, CFLAR, SLC26A2, ZNF354C, SH3BGRL, FBL, SUDS3, FAT4, POFUT4, CCND2, SPTLC3, GTPBP1, NBPF10, MLKL, SVIL, CCDC66, BICD2, AKR1B1, NDUFS1, LSM2, H2BC12, HERC1, AP1S3, YME1L1, SYNPO2, ITPRID2, IDI1, RALBP1, ST13, SYAP1, EFCAB8, FBXO9, APOBEC3G, GDAP1, ARID3A, CKAP5, RNF144B, EHF, H2AC4, CCNL2, SLC35B4, PHKG2, PABPC1, RAB3GAP2, PLOD2, MET, MKNK2, HAS2, KIF5B, KDELR2, H3C12, LNPK, PRKD2, ISY1-RAB43, SNAPC1, GPATCH2L, GCA, EMG1, TSC22D3, CSF3, JMJD7-PLA2G4B, HLA-B, CUL4A, PPP2R5C, PLAA, EFNA3, MVK, POU2F3, TMEM45A, CDC20, CD59, PSMC1, AP3M1, AZI2, MARK3, MTR, UBA7, FAM171B, RABGEF1, PLS3, DNAJB1, CNIH1, BCAP29, LAP3, CNOT8, TPGS2, OAS1, LMO7, STK17B, KPNA6, FNDC3B, SCRN3, TRIM5, PRPF38B, PHKB, KIAA0319L, NFE2L1, FBXO45, RUNX1, NUDT21, FGF11, HERC5, RNASEL, DOK4, TRAK1, HBS1L, CD274, SENP6, NIPAL2, BCKDHB, NAB2, ARSI, RIN2, ENO2, ZNF337, GINS3, PNPT1, H2AC17, STC1, PHC3, DDHD2, IFIT3, ZNF395, NTN4, P4HA2, BMP2K, ZC3H12A, KLHL27, STX2, MED15, BPTF, CIMAP1B, ANKLE2, NECAP2, AHSA1, ZNF510, TRIM25, GAB1, CCPG1, KLC1, SLC6A8, ZNF487, CLCN3, DR1, SUMF1, RAG1, KRT15, ZNF791, MCPH1, ARHGEF3, RBMX, DYRK2, INPP5F, FAM20B, SNX5, NMNAT1, TRIM34, GABPB2, ZNF426, HSH2D, AUP1, MBOAT2, CEP350, NCOA7, MRAP2, FERMT2, FAM171A1, CD24, HSPA6, RNF20, PPIP5K2, RIN1, BASP1, ZC3HAV1, SEL1L, TENT5A, MDK, PKHD1L1, DNAJB9, HSPA8, NBPF20, POMGNT2, MYH3, CCNA1, TASOR, PNRC1, LPIN2, IP6K2, LMCD1, TINCR, CSRP1, RAB27B, ARSD, UHMK1, SMS, CERS6, VEGFC, CYBRD1, NIPAL4, MRAS, RAB7B, PADI1, CAPZA1, VPS4B, THAP12, H2BC17, FLRT3, MYL6, SCFD1, IL20RB, PLSCR1, PLEKHA4, BCL2L13, KCNB1, GPATCH11, GRHL3, ARMC1, RRP12, KCNS3, ITGA4, NECTIN2, SRPK2, PDLIM5, CCDC8, USP39, BCL2L2, PDCD2L, IFI44, ZNF121, PAG1, CLPX, NOP53, MTDH, YWHAZ, SIKE1, TM9SF3, MTCL2, NACC1, CXCL2, PAICS, RRP7A, MEAF6, CLUH, GPSM2, NEDD9, IVNS1ABP, MRFAP1L1, FNBP1L, MTPN, URI1, PATL2, MSL3, FOXA1, TOMM7, ERMP1, RNF145, CXCL1, IGFBP3, MANBA, MVB12A, SLFN5, DENND11, GYG1, PPM1K, PCYT1B, MARCHF8, MACO1, CH25H, SIRT1, TGFBI, NEURL1B, FGF13, CLINT1, BDH2, MECOM, CMTM6, PCGF5, HELZ2, MFAP5, EGLN1, LRATD1, NOCT, MASTL, TMEM201, FBXL18, C3AR1, ZNF420, NAP1L4, SNX14, RTP4, PLCH2, IFT27, RASSF7, EHMT1, RNF38, CTNNBIP1, FBXW7, FRYL, CYP2J2, ITFG1, PDE4DIP, NPAT, PBRM1, MRTO4, KIF3B, TTC38, MRPL20, GLIPR1, TMEM140, TCOF1, SPTSSA, PRKAB2, PGBD5, PATJ, LIMA1, KRT75, TGOLN2, HSD17B4, AGO4, TMEM86A, ZBED2, ZSCAN29, VPS50, FXYD3, ZNF18, ERBIN, KRT81, SLC22A23, PGF, BZW1, ZNF614, HSPD1, NAA50, RAP2B, PEX13, CAB39, HAPSTR1, GOLIM4, SPCS3, ZNF616, SKIC3, RPS15A, SNX18, FRMD8, BTBD1, CREBL2, IRF2, H2BC12L, GOLGA3, KIF1C, COL17A1, RSBN1, ZNF724, ARHGEF5, KRT18, PFKP, CCL5, CLTRN, OTUD6B, PTK7, POLR3H, PFKFB4, STK25, HMGN1, MEX3C, LIAS, TRIP11, GBP3, NISCH, PLEKHA8, MTIF2, CDC50A, DESI2, THEMIS2, TSG101, CDK19, PPEF2, ERGIC2, DYNC1I2, RTL6, CCDC25, GPR157, CLPTM1, NIPAL3, TAP1, AREG, SRGAP3, ZNF555, TBC1D5, TBCEL, ANKRD9, AP4E1, TMEM263, PLSCR2, H4C6, ATAD3B, SERPINB9, CRYBG3, UBA1, ATP1B1, ASAH1, CAV1, DBP, ARMCX3, NT5E, TCHP, FBXL4, LIF, IFI35, CWC27, SMPD4, RPS13, U2SURP, H3C10, SACK1F, GSKIP, RPUSD4, IFITM2, CEP250, HES4, RRM2B, EREG, PANK1, ATP6V0B, FKBP14, NLN, GOLGA5, C17orf67, KDM5B, PRR15L, PRAG1, NOL6, TWF1, FDFT1, PPP1CB, SLC37A2, AZIN1, NADK, ADD3, PRKAA1, MAN2A2, APOL6, SLC11A2, ZBP1, RYBP, RICTOR, GPAM, EMB, HCAR2, TRNAU1AP, GPALPP1, MATR3, GCLC, KRT7, IPO7, CBR4, C18orf21, SQLE, RIPK3, EFCAB3, ITGB8, TPR, DNAJC3, LPGAT1, FBXO3, PSME1, SEPSECS, TMEM164, XBP1, PRSS3, RNF141, SMARCA2, TARS3, SPIDR, CLIC4, ZNF583, CSKMT, PAFAH1B2, WARS1, PPP6R3, CNP, WNK1, SNX33, RMND5A, PATL1, PBXIP1, FBXW2, ZNF362, ANKRD36, MICALL1, PPP1R3C, ITSN1, PDE7A, FNIP1, CEBPG, ACLY, ARIH1, TRIM59, PTGS2, TRIM69, EVC, DEPP1, KLHDC2, PDS5A, FZD1, ADAMTS15, ALDOC, IL17RC, C18orf32, MARCHF7, ZKSCAN1, MYH10, ZFP30, TMEM167B, PRNP, RBBP8NL, SMAD3, MACC1, GATD1, TENT5C, CLTC, TNFSF9, IFNL2, HIRA, FN1, FBN1, GRWD1, TFCP2L1, PLEKHA5, ARB2A, SPATA7, TRIM22, PDZD8, PTPN4, SMIM7, KIAA1217, UPRT, LY6E, SET, HLA-E, CYP2U1, MRPL32, PHAX, FUBP3, LZIC, ZDBF2, FGF23, ACVR2B, CIAPIN1, TNFRSF10D, NME6, SCN4B, ZMYM1, COXFA4L3, SEC14L2, KCTD18, CDYL2, TMEM41B, MRPL30, INPP4B, PGAM1, YPEL3, RPS24, VIRMA, PSMC2
